Paper: PMC10772820 (part 1 of 2)
Source: Rummagene, which extracts columns of genes from supplementary tables. Genes are given as human symbols even where the study used another organism, and not in the table's order.

Column: mmc4.xlsx-Genes_incr_by_NN1177_mice-SYMBOL
Caption: Multimedia component 4
Genes (2474): A1BG, AADAC, AAMDC, AAMP, AARS1, AASS, ABAT, ABCA3, ABCA7, ABCB11, ABCB6, ABCF3, ABCG5, ABCG8, ABHD11, ABHD14A, ABHD14B, ABHD17A, ABHD17B, ABHD17C, ABHD8, ABT1, ACAA2, ACADL, ACADSB, ACADVL, ACBD4, ACMSD, ACOT4, ACOT7, ACP5, ACP6, ACSM1, ACSM5, ACTN4, ACTR10, ACTR8, ADAM32, ADAM8, ADAM9, ADAMTSL5, ADCK5, ADGRF1, ADH4, ADH5, ADH7, ADI1, ADK, ADNP2, ADORA1, ADRA1B, ADSS1, ADTRP, AFM, AFMID, AGAP3, AGFG2, AGMAT, AGT, AGXT, AHSG, AIFM3, AIG1, AIMP1, AK3, AK7, AKR1A1, AKR1D1, AKT1S1, AKT2, ALAS2, ALB, ALDH1L1, ALDH2, ALDH4A1, ALDH6A1, ALDH7A1, ALDH8A1, ALDOB, ALG5, ALG8, ALKBH2, ALKBH5, ALKBH6, ALKBH7, AMACR, AMBP, AMDHD1, AMFR, AMIGO1, AMPD2, AMT, ANAPC13, ANGPTL3, ANGPTL8, ANKRD11, ANKRD17, ANKRD33B, ANKRD54, ANKS4B, ANKZF1, ANO8, ANXA6, AP1G2, AP2M1, AP2S1, AP4M1, AP4S1, AP5S1, APBA2, APCS, APEH, APH1A, APOC1, APOC4, APOE, APOF, APOH, APOM, APOO, APP, AQP11, AR, ARAP1, ARF5, ARFGAP2, ARG1, ARHGAP4, ARHGAP6, ARHGEF10L, ARHGEF11, ARHGEF19, ARHGEF37, ARID4A, ARIH2, ARL15, ARL3, ARL5A, ARL5B, ARL6IP4, ARL6IP6, ARMC6, ARPC3, ARPC4, ARRDC4, AS3MT, ASB8, ASCC1, ASGR1, ASGR2, ASIC5, ASL, ASNS, ASPDH, ASPG, ASPSCR1, ASS1, ATAD1, ATF4, ATF5, ATF6, ATG14, ATG3, ATG4D, ATL2, ATOH8, ATP13A1, ATP13A2, ATP1A1, ATP1A3, ATP1B1, ATP23, ATP2B2, ATP5F1A, ATP5F1B, ATP5F1C, ATP5F1D, ATP5F1E, ATP5MC3, ATP5ME, ATP5MF, ATP5MJ, ATP5MK, ATP5PB, ATP5PD, ATP5PF, ATP5PO, ATP6V0B, ATP6V0C, ATP6V0D2, ATP6V1F, ATP6V1G1, ATXN1L, ATXN7L3, AUP1, AURKAIP1, AVEN, AVPI1, AVPR1A, AXIN1, AZGP1, AZIN2, B3GAT3, B4GALNT1, B4GALT3, B9D2, BABAM1, BAD, BAG1, BAG6, BAIAP2, BAIAP2L1, BAIAP2L2, BAP1, BCAP31, BCAT2, BCCIP, BCDIN3D, BCHE, BCKDHA, BCKDHB, BCL10, BCL7B, BCL7C, BCO2, BCOR, BCORL1, BDH2, BDKRB2, BDNF, BHLHE22, BHLHE40, BHMT2, BIN1, BLOC1S4, BMF, BMP1, BOLA1, BORCS6, BRAP, BRF1, BRI3, BRK1, BRMS1, BRPF1, BRPF3, BTD, BTF3, BTG3, BUD23, BUD31, C12orf57, C18orf21, C18orf32, C19orf53, C1GALT1C1, C1RL, C1orf115, C1orf116, C1orf122, C1orf174, C1orf35, C1orf50, C1orf53, C2, C2orf68, C2orf69, C2orf72, C3, C6orf132, C8B, C8G, C8orf82, CA1, CA14, CA5A, CA5B, CA8, CAB39, CABCOCO1, CABLES2, CACTIN, CADM1, CALR3, CAMK1, CAMK2N1, CAMTA1, CAPN10, CARD19, CARHSP1, CARS2, CASP3, CBFA2T2, CBX3, CBX4, CBX7, CCDC117, CCDC12, CCDC159, CCDC174, CCDC22, CCDC24, CCDC57, CCDC6, CCDC85C, CCND3, CCNI, CCNK, CCNL2, CCNO, CCNT1, CCS, CCT5, CCT6A, CCT8, CD320, CD47, CD9, CDC25A, CDC26, CDC37, CDC40, CDC42EP1, CDC42EP4, CDH18, CDHR2, CDHR5, CDK10, CDK2AP2, CDK8, CDKN1C, CDO1, CDPF1, CDS2, CDV3, CEBPA, CEBPG, CEBPZ, CECR2, CENATAC, CEP131, CEP15, CEP63, CEP68, CEP97, CFAP119, CFAP141, CFAP68, CFDP1, CFI, CGGBP1, CHAC2, CHCHD1, CHCHD10, CHCHD2, CHCHD3, CHCHD5, CHCHD7, CHKA, CHMP2A, CHMP5, CHP1, CHRAC1, CHRDL2, CHRNB2, CHSY3, CHURC1, CIAO1, CIAO2A, CIAO2B, CIAO3, CIART, CIB2, CINP, CIRSR, CISD3, CIZ1, CLCN2, CLDN14, CLDN3, CLEC4D, CLK1, CLP1, CLPP, CLTA, CLTB, CLU, CMBL, CMC1, CMC2, CMC4, CMTM8, CNBP, CNN3, CNNM4, CNOT1, CNOT4, CNPPD1, CNPY2, CNTF, COA3, COA5, COBLL1, COMMD3, COMMD4, COMMD5, COPE, COPS2, COPS3, COPS5, COPS6, COQ10A, COQ8B, COQ9, COX14, COX16, COX20, COX4I1, COX5A, COX6A1, COX6A2, COX6B1, COX6B2, COX6C, COX7A1, COX7A2, COX7A2L, COX7C, COX8A, COXFA4, COXFA4L3, CPN1, CPN2, CPNE1, CPS1, CPSF4, CR1, CRADD, CRB3, CREB3, CREBBP, CREBL2, CREBZF, CREG1, CREG2, CREM, CRIPT, CRKL, CRLF2, CRLS1, CRP, CRTC2, CRY2, CRYL1, CRYM, CRYZL1, CSAD, CSDE1, CSNK2A2, CSNK2B, CSPG5, CSRNP1, CSRP2, CTH, CTNNBIP1, CTNS, CTSB, CTSF, CTSH, CTSZ, CUEDC2, CUL3, CUTC, CUX2, CWC15, CWF19L1, CXXC1, CXXC5, CYC1, CYP17A1, CYP1A2, CYP26A1, CYP39A1, CYP4V2, CYP7B1, CZIB, DAD1, DAND5, DAPK3, DAZAP1, DAZAP2, DBP, DBT, DCAF11, DCAF12, DCAF5, DCAF6, DCLK3, DCPS, DCTN3, DCTPP1, DCUN1D5, DCXR, DDRGK1, DDX17, DDX19A, DDX27, DDX3Y, DDX47, DDX49, DDX50, DDX54, DEDD2, DENR, DEPTOR, DGAT1, DGAT2, DHRS1, DHRS11, DHRS3, DHX15, DHX16, DHX30, DIS3L2, DLG1, DLG3, DLGAP3, DMAC2, DMWD, DNA2, DNAI1, DNAJB2, DNAJC12, DNAJC15, DNAJC19, DNAJC2, DNAJC21, DNAJC25, DNAJC3, DNAJC7, DNASE2B, DNTTIP2, DOHH, DOP1B, DPCD, DPH5, DPM3, DPY19L3, DPYD, DPYS, DPYSL5, DRAP1, DRC1, DRC11, DRG2, DSG2, DTD1, DTNBP1, DTX2, DUS1L, DUS3L, DUSP28, DUSP4, DXO, DYM, DYNC2I1, DYNLL2, DYNLT3, EAPP, EBNA1BP2, EBP, ECHDC2, ECHS1, ECSIT, EDF1, EDRF1, EEA1, EED, EEF1A1, EEF1AKMT4, EEF1B2, EEF1D, EEF2, EEF2K, EEFSEC, EFHD2, EGFR, EGLN2, EHBP1, EHMT2, EI24, EIF2A, EIF2B5, EIF2S2, EIF3A, EIF3B, EIF3F, EIF3G, EIF3H, EIF3K, EIF3M, EIF4A1, EIF4EBP2, EIF4H, EIF5, ELL, ELMO3, ELOB, ELOC, ELOF1, ELOVL2, EMC10, EMC3, EMC4, EMC6, EMC7, EMC9, EMG1, EML3, EMP2, ENDOG, ENHO, ENPEP, ENPP1, ENPP3, ENTPD8, ENY2, EPB41, EPB41L4A, EPB41L4B, EPB41L5, EPHB4, EPHB6, EPHX2, EPN1, EPOP, ERAL1, ERCC1, ERF, ERGIC1, ERGIC2, ERGIC3, ERP44, ERRFI1, ESF1, ESPN, ESRRA, ETF1, ETFA, ETFBKMT, ETFDH, ETFRF1, ETHE1, ETNK2, ETNPPL, EVA1A, EVI5, EXOC7, EXOSC2, EXOSC3, EXOSC4, EXOSC5, F10, F11, F11R, F12, F2, F7, FAABTP, FAAH, FADS1, FADS6, FAF1, FAH, FAHD1, FAHD2A, FAM110C, FAM114A2, FAM133B, FAM13B, FAM149B1, FAM162A, FAM168A, FAM169A, FAM174C, FAM221A, FAM234B, FAM241A, FAM32A, FAM50A, FAM53A, FAM89B, FAM8A1, FANCE, FARP2, FARS2, FAU, FBL, FBP1, FBXL2, FBXL6, FBXL8, FBXO17, FBXO2, FBXO31, FBXO34, FBXO46, FBXO9, FBXW2, FDFT1, FECH, FGA, FGB, FGFR1OP2, FGFR4, FGG, FGL1, FH, FHIP2A, FHOD3, FIBIN, FIZ1, FKBP4, FKBP8, FLT3LG, FLVCR2, FLYWCH2, FMC1, FN1, FN3K, FNDC4, FNIP1, FNTA, FOXA3, FOXO1, FOXO4, FOXO6, FOXRED2, FRAT2, FST, FTCD, FTSJ1, FTSJ3, FUBP3, FUCA1, FUOM, FUT1, FUZ, FXN, FXR1, FXR2, FZD5, FZD9, GAA, GABARAP, GABARAPL1, GABBR2, GADD45A, GADD45GIP1, GAK, GALM, GALNT9, GALT, GAMT, GANAB, GAR1, GAS1, GAS2, GATA6, GATAD1, GATD1, GCAT, GCC1, GCGR, GCH1, GCHFR, GCKR, GCNT2, GCNT4, GDF15, GDI2, GEMIN2, GFER, GFRA1, GFUS, GGACT, GGH, GGNBP2, GGT6, GIN1, GJB1, GJB2, GJC3, GKAP1, GLA, GLB1, GLDC, GLO1, GLRX3, GLS2, GLTPD2, GM2A, GMFG, GMPS, GNAI3, GNAT1, GNB2, GNE, GNG7, GNL2, GNL3, GNPNAT1, GNPTG, GOLPH3, GOT1, GOT2, GPAA1, GPANK1, GPAT4, GPATCH4, GPC4, GPD1L, GPNMB, GPR108, GPR19, GPR55, GPS2, GPT, GRAMD1C, GRB7, GRN, GRPEL1, GSDMD, GSK3A, GSTA5, GSTK1, GSTM2, GSTO1, GSTZ1, GTF2H1, GTF2H4, GTF2I, GTF2IRD1, GTF3A, GTF3C6, GTPBP4, GUCY2C, GYS2, H1-0, H2AJ, H2AZ1, H2AZ2, H3-3A, H6PD, HAAO, HABP2, HACL2, HADHA, HAGH, HAL, HARS1, HAX1, HBS1L, HDAC6, HDGF, HEBP1, HERPUD1, HES6, HEXIM1, HFE, HGD, HGFAC, HGS, HGSNAT, HIBADH, HIC2, HIF1AN, HIKESHI, HINT1, HINT2, HINT3, HIP1R, HM13, HMG20B, HMGB1, HMGN5, HMOX2, HNF4A, HNRNPA2B1, HNRNPD, HNRNPF, HNRNPM, HOGA1, HOMER2, HOOK2, HOPX, HPD, HPN, HPX, HRAS, HRG, HS6ST1, HSBP1L1, HSCB, HSD11B1, HSD17B10, HSD17B8, HSF1, HSPA9, HSPB8, HTATIP2, HTR2B, HYAL2, IAH1, ICAM4, ICMT, ID1, ID2, IDH2, IDH3B, IDNK, IER2, IER3, IFRD2, IFT20, IFT27, IFT46, IFT57, IFTAP, IGBP1, IGF1, IGFALS, IGFBP2, IGFBP4, IGIP, IGSF8, IKBKB, IL12RB1, IL17RC, IL18, IL1RAP, IL22RA1, IL6R, IL7R, ILF3, ILKAP, ILRUN, IMMP1L, IMP3, IMP4, IMPA1, IMPDH2, INAFM1, ING2, INHBC, INPP4A, INTS5, INTS8, IRF2, IRF2BP1, IRF2BP2, IRF3, IRS1, ITFG2, ITGA2B, ITGA3, ITGB1BP1, ITIH1, ITIH2, ITIH3, ITIH4, ITPKC, ITPR2, ITPRIPL1, IVD, IYD, IZUMO4, JADE1, JAZF1, JOSD1, JPH1, JTB, JUNB, KANSL1L, KANSL2, KANSL3, KARS1, KAT8, KATNA1, KBTBD12, KBTBD4, KCMF1, KCNC3, KCNH7, KCNK1, KCNK10, KCNK5, KCNN2, KCTD15, KDM3A, KDM6B, KGD4, KHK, KIAA1143, KIAA1671, KIF1C, KIN, KISS1, KIZ, KLB, KLC4, KLF1, KLF10, KLF11, KLF13, KLF15, KLF16, KLF3, KLF9, KLHDC3, KLHDC8B, KLHL21, KLHL3, KLKB1, KMT2E, KNOP1, KRCC1, KRTCAP2, KXD1, KYAT1, KYAT3, KYNU, LAGE3, LAMP2, LAMTOR2, LAMTOR4, LAMTOR5, LAP3, LAPTM4A, LARGE2, LARP1, LARP1B, LARP4B, LARS2, LAS1L, LBP, LCAT, LDHA, LDLRAD3, LEAP2, LENG1, LENG9, LEPR, LGR4, LHPP, LIFR, LIMA1, LIN37, LLGL2, LLPH, LMAN2L, LMO4, LMOD3, LPAR2, LPIN1, LPP, LRIF1, LRIG1, LRP1, LRP2, LRPAP1, LRRC24, LRRC45, LRRC58, LRRC8E, LRRFIP2, LRTM1, LRWD1, LSM10, LSM12, LSM4, LSM6, LUC7L3, LURAP1L, LYPLA2, LYSMD1, LZTS3, MACIR, MACO1, MACROD1, MAD2L1BP, MAF1, MAFB, MAFF, MAFG, MAGEE1, MAGIX, MALSU1, MAN1A1, MAN2A1, MAOA, MAOB, MAP1LC3A, MAP2K2, MAP2K5, MAP3K21, MAP4K5, MAPK4, MAPRE2, MARCHF5, MARCHF7, MARS1, MARVELD3, MASP2, MAST3, MAT1A, MAVS, MAZ, MBD1, MBD3, MBD6, MBL2, MBLAC2, MCCC1, MCCC2, MCEE, MCM10, MCOLN3, MCRIP2, MCTS1, MDH1, MDH2, MEA1, MED25, MED26, MED29, MED4, MED8, MEP1B, MEPCE, METRN, METTL13, METTL18, METTL23, METTL26, METTL5, MFHAS1, MICOS10, MICOS13, MIEN1, MIF, MIF4GD, MIIP, MIMS2, MIPOL1, MISP3, MIX23, MKKS, MLF2, MLLT10, MLYCD, MMAA, MOB3C, MOB4, MOCS1, MOCS2, MOGS, MOSMO, MOSPD3, MPC2, MPND, MPV17L2, MPZ, MRPL1, MRPL11, MRPL12, MRPL13, MRPL14, MRPL15, MRPL17, MRPL2, MRPL20, MRPL21, MRPL24, MRPL28, MRPL30, MRPL32, MRPL34, MRPL35, MRPL37, MRPL38, MRPL39, MRPL42, MRPL43, MRPL46, MRPL47, MRPL48, MRPL49, MRPL50, MRPL51, MRPL53, MRPL55, MRPL58, MRPL9, MRPS10, MRPS11, MRPS12, MRPS14, MRPS15, MRPS16, MRPS18C, MRPS22, MRPS23, MRPS24, MRPS25, MRPS31, MRPS33, MRPS34, MRPS35, MRPS7, MRPS9, MRTO4, MSL1, MSL2, MSRB1, MST1, MT-ATP6, MT-CO2, MT-CO3, MT-CYB, MT-ND1, MT-ND2, MT-ND3, MT-ND4, MT-ND5, MT-ND6, MT1A, MT1X, MTARC1, MTARC2, MTCH1, MTCH2, MTERF3, MTFP1, MTG2, MTHFD1, MTMR7, MTRES1, MTSS1, MTX1, MTX2, MVB12A, MXI1, MYCBP, MYDGF, MYG1, MYL11, MYL6, MYL6B, MYO1B, MYO1E, MYO7B, MYPN, MYRF, MYSM1, N4BP2L1, N4BP3, NAA10, NAA16, NAA38, NAA50, NAA80, NAB1, NAB2, NABP2, NACA, NAGA, NAGS, NAPA, NAPRT, NASP, NAT9, NAXD, NCAPH2, NCBP2AS2, NCLN, NDEL1, NDFIP1, NDRG2, NDUFA1, NDUFA11, NDUFA12, NDUFA13, NDUFA2, NDUFA3, NDUFA5, NDUFA6, NDUFA7, NDUFA8, NDUFA9, NDUFAB1, NDUFAF6, NDUFB10, NDUFB2, NDUFB5, NDUFB6, NDUFB7, NDUFB8, NDUFB9, NDUFC1, NDUFS2, NDUFS3, NDUFS4, NDUFS5, NDUFS6, NDUFS7, NDUFS8, NDUFV1, NDUFV2, NDUFV3, NECTIN3, NEDD8, NELFE, NEMP1, NEURL2, NEXN, NFATC3, NFIA, NFIB, NFIX, NFKBIA, NFKBIB, NFKBIL1, NFU1, NFX1, NGDN, NGEF, NHERF1, NHSL3, NICN1, NIFK, NINJ1, NIPSNAP1, NIT2, NME3, NNMT, NOC2L, NOCT, NOL12, NOL7, NONO, NOP53, NOSIP, NOSTRIN, NOTUM, NPC1, NPC2, NPEPPS, NPM1, NPM3, NPRL2, NPTX1, NQO2, NR1D1, NR1D2, NR1H2, NR1H3, NR1I2, NR2F6, NR3C1, NR5A2, NRBP2, NRF1, NRG4, NRN1, NRTN, NSFL1C, NSMCE2, NSMCE4A, NSUN2, NSUN5, NT5C, NT5DC2, NTAN1, NTHL1, NTN3, NTRK2, NUAK2, NUBP2, NUCLEOLIN, NUDC, NUDT19, NUDT21, NUDT22, NUDT6, NUP54, NUP62CL, NUP85, NXT1, OAF, OARD1, OAT, OAZ1, OCEL1, OCIAD2, ODAD3, OGDH, OGFOD2, OGFOD3, OGFR, OGFRL1, ONECUT2, OPA1, ORAI1, ORMDL2, OS9, OSBPL1A, OSBPL9, OSER1, OSGEP, OSGIN1, OTC, OTUD3, OTULIN, OXA1L, P2RX3, P2RX4, P2RY1, P4HB, PA2G4, PABPC4, PACSIN3, PAFAH1B3, PAH, PAICS, PAIP2, PAK1IP1, PAK4, PANK4, PAOX, PAPSS2, PARD3, PARD3B, PARK7, PARP6, PAXX, PBX2, PCBD1, PCBP2, PCCB, PCDH1, PCDH20, PCGF1, PCK1, PCK2, PCLO, PCNP, PCSK5, PCSK9, PCYT2, PDAP1, PDCD2, PDCD2L, PDCD4, PDCD5, PDE4B, PDE4C, PDF, PDHB, PDIA5, PDK2, PDXDC1, PECR, PELI1, PELI3, PEMT, PER1, PES1, PET100, PEX39, PEX6, PEX7, PFDN1, PFDN2, PFDN5, PFDN6, PFKM, PGAP1, PGCKA1, PGK1, PGLS, PGLYRP2, PGM1, PGM5, PHB1, PHB2, PHETA1, PHF14, PHF23, PHF7, PHIP, PHKG2, PHLDB3, PHOSPHO2, PHYH, PIAS2, PIAS4, PIERCE2, PIGBOS1, PIGR, PIGX, PIH1D1, PIK3AP1, PIK3C3, PIM2, PIM3, PIN4, PINK1, PIPOX, PIR, PITHD1, PITPNB, PKDREJ, PKN1, PLA1A, PLA2G12A, PLA2G12B, PLB1, PLCB3, PLD6, PLEK2, PLEKHB1, PLEKHF1, PLEKHG3, PLEKHG5, PLEKHJ1, PLG, PLIN5, PLS3, PMF1, PMPCB, PNKD, PNPO, PNRC1, POGK, POLDIP2, POLE3, POLE4, POLG2, POLL, POLR1C, POLR1D, POLR1G, POLR2C, POLR2F, POLR2H, POLR2I, POLR2M, POLR3C, PON1, POP5, POR, PORCN, PPA1, PPARGC1A, PPARGC1B, PPAT, PPDPF, PPIE, PPIG, PPIL2, PPL, PPM1A, PPM1B, PPM1G, PPP1CB, PPP1R11, PPP1R13L, PPP1R15B, PPP1R1B, PPP1R35, PPP1R37, PPP1R3C, PPP2CB, PPP2R5D, PPP2R5E, PPP3CA, PPP4C, PPP4R4, PPP6R1, PPTC7, PQBP1, PRAF2, PRCC, PRDX1, PRDX2, PRDX4, PRELID2, PRICKLE3, PRKAB1, PRKAG1, PRKCSH, PRKRA, PRMT1, PRMT2IP, PROCA1, PRORP, PROSER2, PROZ, PRPF8, PRPS2, PRR12, PRR14, PRR16, PRR36, PRRG2, PRXL2B, PRXL2C, PSENEN, PSKH1, PSMA2, PSMA3, PSMA6, PSMA7, PSMB1, PSMB10, PSMB3, PSMB4, PSMB6, PSMB7, PSMC1, PSMC2, PSMC3, PSMC5, PSMD12, PSMD3, PSMD4, PSMD6, PSMD7, PSMD9, PSME1, PSMG1, PSMG4, PTCD2, PTER, PTGES3, PTOV1, PTPN2, PTPRF, PTPRJ, PTPRK, PUF60, PUM3, PURA, PUS1, PUS3, PWWP2A, PWWP2B, PXMP2, PYGL, QARS1, QDPR, QNG1, QPCT, QPCTL, QPRT, QSER1, QTMAN, QTRT1, R3HCC1, RAB11B, RAB11FIP4, RAB13, RAB17, RAB20, RAB24, RAB29, RAB2B, RAB3A, RAB3IP, RAB40C, RAB7A, RAB9A, RABAC1, RABGGTB, RACK1, RAD23A, RAF1, RALY, RANBP10, RANBP3, RANBP3L, RAP2A, RAPH1, RARRES2, RASEF, RASGEF1B, RASSF7, RASSF8, RB1CC1, RBBP4, RBBP6, RBFA, RBKS, RBM25, RBM33, RBM34, RBM38, RBM39, RBM42, RBM6, RBMS1, RBMS2, RBP4, RBX1, RCBTB1, RCHY1, RCL1, RD3, RDM1, RDX, REEP3, RELA, RELL2, RENBP, REPIN1, RESF1, RETREG1, RETREG2, RETSAT, REX1BD, RFNG, RFX2, RFXAP, RGL3, RIBC1, RIC3, RIC8B, RIDA, RILP, RILPL2, RIN3, RING1, RIPK4, RITA1, RMC1, RMI1, RNASE4, RNASEH2C, RND1, RNF10, RNF114, RNF121, RNF126, RNF130, RNF139, RNF166, RNF167, RNF169, RNF185, RNF214, RNF217, RNF225, RNF24, RNF31, RNF5, RNH1, ROCK1, ROM1, ROMO1, RORA, RP9, RPAIN, RPAP3, RPF1, RPL11, RPL13, RPL15, RPL17, RPL18, RPL18A, RPL19, RPL21, RPL22, RPL24, RPL27A, RPL28, RPL3, RPL30, RPL32, RPL35A, RPL36, RPL37A, RPL38, RPL6, RPL7, RPL7L1, RPL8, RPP25L, RPP40, RPRD1A, RPS11, RPS12, RPS13, RPS14, RPS15, RPS15A, RPS16, RPS17, RPS19, RPS21, RPS23, RPS25, RPS26, RPS27, RPS27A, RPS28, RPS3, RPS3A, RPS5, RPS6, RPS9, RPSA, RRAS, RRBP1, RRP1, RRP15, RRP9, RSF1, RSL1D1, RTCB, RTF1, RTN4RL1, RUFY3, RUVBL1, RWDD2B, RWDD4, RXRA, RXRB, RXYLT1, S100A1, S100A13, S100PBP, S1PR1, S1PR5, SAAL1, SACK1G, SALL1, SALL2, SAMM50, SAP30L, SARAF, SARDH, SARNP, SARS1, SART1, SAT1, SAT2, SAYSD1, SBK2, SCAF11, SCARB2, SCLY, SCNN1A, SCP2, SCRN2, SCRN3, SDC1, SDC2, SDC4, SDE2, SDF2, SDHB, SDHD, SDS, SDSL, SEC14L4, SEC62, SEC63, SELENOK, SELENOO, SELENOS, SELENOW, SEMA4A, SEMA4G, SENP6, SEPHS2, SERBP1, SERF2, SERHL2, SERPINA10, SERPINA6, SERPINC1, SERPIND1, SERPINF1, SERPINF2, SERPING1, SERTAD2, SETD1B, SETD3, SETD4, SETD6, SETDB2, SF1, SF3A3, SF3B2, SF3B4, SF3B5, SF3B6, SFR1, SFRP5, SFXN1, SFXN2, SGF29, SGK2, SGMS1, SGPP1, SGSM2, SGTA, SH2B1, SH3GLB1, SH3YL1, SHANK2, SHARPIN, SHB, SHF, SHLD1, SHLD2, SHLD3, SHMT1, SHOC2, SIGIRR, SIK3, SIL1, SIN3B, SINHCAF, SIPA1L2, SIRT1, SIRT2, SIRT3, SIRT7, SKIC2, SKIC8, SLC10A1, SLC13A2, SLC15A4, SLC16A10, SLC17A1, SLC17A2, SLC19A1, SLC19A2, SLC1A2, SLC25A1, SLC25A14, SLC25A15, SLC25A23, SLC25A28, SLC25A29, SLC25A3, SLC25A34, SLC25A38, SLC25A39, SLC25A44, SLC25A48, SLC26A1, SLC26A4, SLC27A1, SLC27A5, SLC29A1, SLC2A4, SLC2A9, SLC30A1, SLC30A3, SLC30A5, SLC31A1, SLC35A1, SLC35B2, SLC35G1, SLC37A4, SLC38A2, SLC38A3, SLC38A4, SLC38A7, SLC39A1, SLC39A14, SLC39A5, SLC39A8, SLC3A1, SLC3A2, SLC41A3, SLC43A1, SLC46A1, SLC47A1, SLC4A2, SLC4A9, SLC5A1, SLC66A2, SLC67A1, SLC6A12, SLC6A13, SLC6A6, SLC7A2, SLC8B1, SLCO2A1, SLCO2B1, SLIRP, SLPI, SLTM, SLU7, SLX9, SMAGP, SMARCD3, SMARCE1, SMC5, SMDT1, SMIM1, SMIM10L1, SMIM13, SMIM22, SMNDC1, SMOC1, SMUG1, SNAI3, SND1, SNF8, SNRNP200, SNRNP48, SNRPB, SNRPD2, SNRPD3, SNRPE, SNTA1, SNW1, SNX25, SOCS4, SOCS7, SOD1, SORBS3, SORD, SOX12, SP3, SP4, SPACA6, SPAG7, SPAST, SPCS2, SPDEF, SPIN1, SPOUT1, SPPL2A, SPR, SPSB4, SPTSSA, SQOR, SQSTM1, SRA1, SRP68, SRP9, SRRM4, SRSF11, SRSF4, SRSF9, SS18L2, SSBP3, SSH3, SSR4, SSRP1, SSTR2, SSU72, ST13, ST3GAL1, ST3GAL4, ST6GALNAC6, ST7L, STARD10, STARD3, STARD7, STBD1, STIM1, STIP1, STK11, STK16, STK40, STOML2, STUB1, SUB1, SUCLA2, SUDS3, SUGP1, SUGT1, SULT1C2, SUMO3, SUOX, SUPT3H, SUPT4H1, SUPT5H, SURF1, SURF2, SVIP, SWI5, SYDE2, SYF2, SYNGR1, SYNGR2, SYP, SYPL2, SYT3, SYTL1, TAB2, TAF10, TAF11, TAF1D, TAF4, TAF5L, TAF7, TAOK3, TARS3, TASOR, TAT, TATDN2, TBC1D8, TBCA, TCEA1, TCEA3, TCP1, TCP11L2, TDO2, TDRKH, TEAD3, TEDC2, TENT5A, TESK2, TF, TFAM, TFAP4, TFDP2, TFE3, TFR2, TG, TGM1, TGOLN2, THAP11, THAP2, THAP4, THAP7, THEM4, THNSL2, THOC2, THSD4, THTPA, TIAL1, TIAM2, TIGD2, TIGD5, TIMCC, TIMM10B, TIMM13, TIMM17B, TIMM44, TIMM50, TIMM8B, TK1, TKFC, TLE1, TLE2, TLE5, TLE6, TM2D1, TM2D2, TM2D3, TM6SF2, TM7SF2, TMBIM4, TMCO1, TMCO4, TMED1, TMED5, TMEM11, TMEM115, TMEM126A, TMEM128, TMEM141, TMEM147, TMEM14A, TMEM14C, TMEM160, TMEM163, TMEM170A, TMEM179B, TMEM183A, TMEM185A, TMEM198, TMEM208, TMEM218, TMEM219, TMEM238, TMEM242, TMEM243, TMEM256, TMEM259, TMEM266, TMEM35B, TMEM37, TMEM39B, TMEM42, TMEM50A, TMEM51, TMEM53, TMEM59, TMEM60, TMEM63B, TMEM79, TMEM82, TMEM86B, TMEM9, TMPRSS6, TMT1B, TMUB1, TMX1, TMX4, TNIP2, TNNT1, TNPO3, TNS2, TOB2, TOLLIP, TOM1, TOM1L1, TOMM22, TOMM6, TOMM7, TOP2B, TOPORS, TPD52L1, TPI1, TPRKB, TPT1, TRADD, TRAF4, TRAPPC3, TRAPPC5, TRAPPC6B, TRIM24, TRIM27, TRIM28, TRIM8, TRIP6, TRIR, TRMT1, TRMT10C, TRMT112, TRPC6, TSACC, TSC1, TSC22D3, TSHZ1, TSHZ2, TSLIG1, TSLIG3C, TSPAN31, TSPAN33, TSR3, TST, TTC1, TTC36, TTC38, TTC39B, TTC6, TTLL13, TTR, TTYH1, TUBA4A, TUBA8, TUSC2, TWNK, TXLNG, TXN2, TXNDC12, TXNDC15, TXNDC17, TXNL4A, TXNRD2, TXNRD3, TYW5, UBAC1, UBAC2, UBAP1, UBE2A, UBE2E3, UBE2G1, UBE2J2, UBE2R2, UBE2Z, UBE3A, UBQLN4, UBR2, UBR4, UBXN1, UBXN6, UCHL5, UCK2, UFC1, UFD1, UGP2, UGT2A3, ULK1, UNG, UPB1, UPF3B, UPP2, UQCC2, UQCC3, UQCC5, UQCC6, UQCR10, UQCR11, UQCRB, UQCRC1, UQCRFS1, UQCRQ, UROC1, UROD, USE1, USF2, USP10, USP2, USP36, USP48, USPL1, UTP11, UTP3, UXT, VAMP8, VARS2, VCF2, VDAC1, VDAC3, VEGFB, VEZF1, VLDLR, VMO1, VPS16, VPS25, VPS28, VPS54, VPS72, VTI1B, VTN, WASHC1, WASL, WBP4, WDCP, WDR12, WDR24, WDR33, WDR45, WDR46, WDR5, WDR55, WDR74, WDR81, WDR83OS, WDTC1, WHAMM, WIPF2, WIZ, WNK2, WNK4, WSB1, WWOX, XBP1, XDH, XRCC6, XTBD1, XYLB, YARS1, YARS2, YEATS4, YIF1B, YIPF1, YIPF3, YOD1, YTHDF1, YWHAQ, ZAP70, ZBTB17, ZBTB2, ZBTB22, ZBTB24, ZBTB33, ZBTB42, ZC3H14, ZC3H15, ZC3HC1, ZCCHC7, ZCCHC8, ZCRB1, ZCWPW1, ZDHHC2, ZDHHC20, ZDHHC6, ZDHHC9, ZFAND2B, ZFAND3, ZFAND4, ZFAND5, ZFHX3, ZFP2, ZFP30, ZFP64, ZFPM1, ZFTRAF1, ZFYVE19, ZFYVE21, ZHX3, ZMAT2, ZMAT5, ZMYM3, ZMYM5, ZNF106, ZNF112, ZNF121, ZNF18, ZNF180, ZNF189, ZNF219, ZNF250, ZNF277, ZNF280C, ZNF280D, ZNF281, ZNF32, ZNF354A, ZNF358, ZNF384, ZNF385A, ZNF385B, ZNF394, ZNF395, ZNF467, ZNF48, ZNF496, ZNF517, ZNF574, ZNF593, ZNF598, ZNF622, ZNF623, ZNF628, ZNF639, ZNF646, ZNF653, ZNF654, ZNF667, ZNF672, ZNF688, ZNF689, ZNF740, ZNF768, ZNF771, ZNF787, ZNF830, ZNF879, ZNHIT1, ZNHIT2, ZNHIT6, ZNRF3, ZRANB1, ZRSR2, ZSCAN12, ZSCAN21, ZSWIM4, ZWINT, ZXDC

Column: mmc4.xlsx-Genes_decr_Human_Fibrosis-SYMBOL
Caption: Multimedia component 4
Genes (124): ABCA5, ABHD15, ACAT1, ADGRA3, ADGRF1, ADGRV1, ADRB2, AKAP6, AKAP9, ALDH2, AMACR, AMT, ANKRD28, ANKS4B, APOA5, APOE, ARHGAP20, ARL4D, ASB4, ASPDH, BHMT2, CA13, CARMIL3, CBR4, CDK10, CDK14, CGN, CIDEB, CLXN, COL25A1, COQ8A, CPED1, CSMD1, CYP4V2, DEPDC5, DPYS, DUSP10, EGFLAM, ELAC1, FAM184A, FGD4, FUBP3, FXYD1, FYB2, GOLIM4, GPD1, GPR88, GRIK3, HAAO, HELZ, HJV, IGFALS, IMPA1, ING1, ITPR2, KANK1, KBTBD11, KCNK3, KDR, KLC4, LDHD, LONRF3, LRP6, LRRC55, MACROD2, MASP2, MAST1, MAT1A, MFAP3L, MICU1, MISP, MPDZ, MTFR1, MUC1, MYO16, N4BP2L1, NAGS, NCAM2, NHLRC3, NOAZFP, NR3C2, NRXN1, NTN4, NWD2, OAT, PAN2, PDK4, PEX5, PGM1, PIPOX, PKDREJ, PLAG1, PLP1, PRPSAP1, RDH10, RELN, RND2, SDHA, SIK2, SLC16A10, SLC30A10, SLC41A2, SLC44A4, SMG1, SNTB1, SNTG1, SORD, SOWAHB, SPAG9, SRGAP3, STAB2, SULT1E1, SVIL, TFF2, TJP2, TRPC3, TTC36, TTC6, UPK1B, USH2A, XKR4, ZC3H12C, ZFHX4, ZMAT1

Column: mmc4.xlsx-Genes_decr_Human_NAS-SYMBOL
Caption: Multimedia component 4
Genes (474): AADAT, ABAT, ABCA6, ABCA8, ABCB11, ABCB7, ABCG2, ACAD11, ACADSB, ACKR2, ACOX2, ACTG2, ACVR1C, ACVR2B, ADAMTSL3, ADCY1, ADGRA3, ADGRG6, ADH6, ADHFE1, AFF1, AGL, AGMO, AGXT, ALDH6A1, ALPL, AMDHD1, AMER1, AMT, ANGEL2, ANKRD46, ANKZF1, ANPEP, AOX1, APOF, AQP9, AR, ARFGAP2, ARHGAP35, ARHGEF12, ARID4A, ARRDC3, ASB4, ASH1L, ASPA, ASS1, ATG2B, ATOSA, ATP7B, AZGP1, AZIN1, BBS4, BLNK, BRIP1, C10orf62, C11orf71, C4BPA, C8A, CA14, CCDC138, CCDC181, CCNG1, CDKN1B, CDNF, CELF1, CENPC, CENPV, CEP192, CERS6, CHD6, CHN2, CLDN12, CLDN14, CLPX, CLU, CMYA5, CNOT4, CNST, COBLL1, CP, CPD, CPEB3, CPED1, CPN1, CPQ, CPS1, CPSF6, CRY2, CSDE1, CTDSP2, CTPS1, CUL3, CXADR, CXXC4, CYFIP2, CYP1A1, CYP1A2, CYP7B1, DCAF11, DCAF6, DCBLD2, DCT, DCTD, DCUN1D4, DEPDC7, DHRS1, DIAPH2, DIDO1, DIS3, DMD, DMRTA1, DNAH5, DNAH6, DNAJC12, DNM1, DYRK1A, EFHD1, EFNA1, EIF5, ELF2, ELL2, ELMO1, EMP2, EPAS1, EPB41L5, EPHA7, EPHX2, EPS8, ERCC6, ERMAP, ERN1, ETNK2, F2, FAM149B1, FAM185A, FAM221A, FAN1, FANCL, FBXL4, FBXO21, FBXO31, FBXO46, FERMT2, FGB, FGG, FHIP1A, FLNB, FMO4, FNIP2, FOXJ3, FSBP, GABPB2, GAREM1, GCAT, GCDH, GCHFR, GCNT2, GLCE, GLS2, GNE, GPHN, GPR88, GRAMD2B, GREM1, GRHPR, GRIK3, GRTP1, GSTM4, GYS2, HAAO, HABP2, HAO2, HECTD1, HGD, HLF, HNF4G, HOMER2, HORMAD2, HSD17B11, ICE2, IFT46, IFT88, IGF1, IGF2, IGFBP2, IGSF10, IGSF23, IKZF5, IL1RAP, IL6R, IMPA1, IMPA2, INSR, INTS4, INVS, IQGAP2, ITCH, ITFG2, ITIH1, ITPR2, JMJD1C, JUP, KAT6B, KAT7, KBTBD11, KCNK1, KCNMA1, KCNT2, KDF1, KDM7A, KHDC4, KIAA1191, KIAA1958, KIF27, KL, KLF12, KLF15, KTN1, KYNU, L3MBTL3, LCAT, LEMD3, LETMD1, LMTK2, LPP, LRIG1, LRP4, LRRC28, LRRC3, LRRC39, LRRFIP1, MACO1, MAGI3, MAML3, MAMLD1, MAN1C1, MAN2A1, MAOA, MAP2K5, MARF1, MAST1, MASTL, MAVS, MBNL3, MBP, MCC, MCCC1, MED13, MET, METAP1, METTL17, METTL27, MOGAT1, MREG, MROH7, MTAP, MTARC1, MTHFD1, MTMR10, MTMR7, MXI1, MYCL, MYO16, MYOC, N4BP2L2, NAAA, NAALADL2, NAB1, NCAM1, NCOA1, NCOR1, NDRG2, NECTIN3, NEU3, NFATC3, NFE2L2, NFKBIZ, NFYC, NIPAL1, NIPBL, NMNAT3, NOS1AP, NR1I3, NR3C2, NR5A2, NSUN6, NT5E, NUP107, OAT, ORC2, OSBPL9, OSGIN1, OXNAD1, P2RX3, PAIP2B, PATJ, PBRM1, PCMTD2, PCNX1, PCOLCE, PCP4L1, PDE3B, PDK2, PDLIM5, PECR, PGM1, PHAF1, PHF3, PHLDB2, PHLPP1, PHTF1, PIAS2, PIGV, PIK3C2G, PIK3R1, PLD6, PLEKHA6, PLEKHM3, PLG, PLP1, PLSCR4, POLR1B, PON3, PPARA, PPP4R4, PPP6R3, PRCC, PRKAA1, PRKAG2, PRKRA, PSD3, PTCHD1, PTK2B, PTPN3, PTPRD, RAB17, RAI14, RALGAPA2, RALGPS2, RASSF10, RBBP6, RBFOX2, RBL2, RBM25, RCL1, RCOR3, RDH12, REV1, RHBDD1, RIC3, RND2, RNF169, RORA, RUNDC3B, SARDH, SBF2, SCAPER, SCLY, SCN8A, SCN9A, SCYL3, SEC14L2, SEMA5A, SEPSECS, SEPTIN10, SERPINA11, SERPINC1, SERPINF2, SERPING1, SETBP1, SFT2D3, SFXN2, SH3D19, SHPRH, SLC10A5, SLC13A5, SLC16A10, SLC16A7, SLC17A3, SLC23A2, SLC25A27, SLC25A37, SLC27A6, SLC2A12, SLC35D2, SLC38A3, SLC3A1, SLC51A, SLC6A13, SLC7A2, SLCO4C1, SLK, SLTM, SMIM9, SMPDL3A, SNX31, SNX33, SOCS2, SORBS1, SORBS2, SOX5, SPAG9, SPEN, SRSF5, SSBP3, SSRP1, ST3GAL1, ST3GAL6, STAT5B, STAT6, STK3, STK40, STRN3, SULT1E1, TADA1, TAF3, TAPT1, TBC1D2, TBC1D5, TFPI, THOC5, THRB, TMED8, TMEM120A, TMEM35A, TMTC1, TNRC6B, TNRC6C, TOM1L1, TOR1AIP1, TOR1AIP2, TPP2, TRABD2B, TRAM2, TRANK1, TRIM24, TSPYL4, TTC12, TTC17, TTC21B, TTC38, TUBGCP3, TXLNG, UBR2, USP24, USP30, USPL1, VPS54, VSIG10, VWA8, WAC, WDFY3, WDR33, WDR37, WDR59, WDR83, WWC2, XNDC1N, XRN1, XYLB, ZBTB20, ZBTB37, ZBTB44, ZFP1, ZHX3, ZKSCAN1, ZNF207, ZNF292, ZNF334, ZNF395, ZNF407, ZNF507, ZNF638, ZYG11A

Column: mmc4.xlsx-Genes_incr_Human_Fibrosis-SYMBOL
Caption: Multimedia component 4
Genes (540): AAK1, ABCD2, ADAMDEC1, ADAMTS2, ADAMTSL2, ADGRE5, ADGRG1, AEBP1, AEN, AFAP1, AKR1B1, ALDH1A3, ALDH3A1, ALOX15B, ALOX5AP, ANGPTL2, ANKRD1, ANKRD29, ANLN, ANO4, ANXA1, APLP1, APOBEC3H, ARHGEF2, ARHGEF25, ARHGEF39, ARID5B, ARL4C, ARMC9, ARNT2, ASAP1, ASF1B, ATP10A, B3GNT9, BACE2, BARD1, BATF, BAX, BCAT1, BCL2, BDKRB2, BEAN1, BGN, BIRC3, BRSK1, BTG2, BUB1, C1QTNF5, C1orf198, CABYR, CACNA1C, CACNB3, CAP2, CAPG, CAPN11, CAPN2, CCDC146, CCDC3, CCDC32, CCDC8, CCDC80, CCL2, CCL20, CCN1, CCN2, CCND1, CCNE1, CCNY, CCR2, CCR4, CCR5, CD2, CD226, CD248, CD27, CD3G, CD40LG, CD48, CD5, CD52, CD53, CD69, CD8A, CD93, CDC42EP3, CDC42EP5, CDC42SE1, CDC45, CDC6, CDC7, CDK1, CDKN1A, CDKN2C, CDKN3, CENPH, CENPK, CENPU, CEP55, CFAP300, CGAS, CHD3, CHEK1, CHI3L1, CHRDL2, CHST15, CHST3, CHST9, CIDEC, CIITA, CILP, CITED4, CLCF1, CLDN11, CLEC11A, CLIC6, CLIP4, CLSPN, CLSTN2, CMTM3, COL14A1, COL1A1, COL1A2, COL3A1, COL4A2, COL4A4, COL5A1, COL6A3, COL8A2, COX7A1, CPXM1, CPZ, CTDNEP1, CXCL10, CXCL12, CXCL6, CXCL9, CXCR4, CYGB, CYYR1, DACT3, DAGLA, DCDC2, DCSTAMP, DEPDC1, DERL3, DGKA, DNMT1, DPAGT1, DPEP1, DPT, DPYSL3, DSCC1, DTL, DTNA, DTX3, DZIP1L, E2F1, E2F7, E2F8, ECT2, EDA2R, EEIG2, EFEMP1, EFEMP2, EIF2AK4, ELAPOR2, EMILIN2, ENAH, ENTPD1, EPHA3, EPHB2, EVI2A, F13A1, F2RL1, FABP5, FAM169A, FANCD2, FANCI, FAP, FAS, FAT1, FBLN5, FBN1, FCGR1A, FERMT1, FGD1, FGD6, FHL2, FHOD1, FILIP1, FILIP1L, FKBP10, FLNA, FMNL3, FMOD, FNDC1, FRMD6, FSTL3, GALNT17, GAPT, GBGT1, GDF15, GEM, GFI1, GGT5, GINS1, GINS2, GIPC3, GJA5, GLI2, GLIPR1, GLIPR2, GLIS2, GLS, GMIP, GP1BA, GPC4, GPR174, GPR176, GPR183, GPR68, GPRIN2, GPRIN3, GPX3, GRAP2, GRIA3, GRK5, GSN, GUCY1A1, GYG1, H1-3, HAND2, HELLS, HGF, HLA-DOA, HRCT1, HSPA2, HSPB2, HSPB8, HTR7, ICOS, IER3, IER5, IGDCC4, IL7, IL7R, INMT, INTS6L, IQGAP3, IRF4, ISLR, ITGAV, ITGB3, ITGB5, ITGBL1, ITK, JAM3, JCAD, JCHAIN, KATNIP, KCNA3, KCNJ5, KIF18A, KIF26B, KIF2A, KIF4A, KIRREL1, KITLG, KLF6, KLHL29, KNOP1, KNTC1, KRT80, LAMA2, LAMC2, LAMC3, LARP6, LAYN, LBH, LEF1, LGALS3, LHX6, LIF, LIMA1, LMCD1, LOC728392, LOXL1, LOXL4, LRRC32, LRRC75A, LTBP2, LXN, LYPD1, LZTS1, MAFF, MAML2, MAP1A, MAP2, MAPRE1, MCM2, MCM3, MCM5, MCM6, MCUB, MDFI, MELK, MEOX1, MEX3B, MFAP2, MFSD6, MICAL1, MMP11, MMP2, MND1, MRC2, MS4A1, MTHFD2, MXRA8, MYADM, MYBL2, MYC, MYOF, MYOM1, MZB1, NALCN, NCAPG, NCAPH, NCF2, NCK2, NDE1, NETO2, NEURL1B, NEURL3, NFASC, NFATC1, NFE2L3, NKD2, NRG1, NRM, NUAK2, OLR1, ORC1, OSBPL3, OSMR, OTULINL, PAPLN, PAQR4, PBK, PBX4, PCNA, PCNX2, PCYOX1L, PDE4C, PDE4D, PDE7A, PDGFA, PDLIM3, PDZK1IP1, PEA15, PECAM1, PFKP, PHACTR1, PHETA2, PHF19, PHF24, PHLDA3, PHLDB1, PIK3CG, PKDCC, PKIA, PKP1, PLA2G5, PLAU, PLEKHB1, PLK3, PLPP2, PLVAP, PLXDC1, PODN, POU2AF1, PRAG1, PRELP, PRKACA, PROCR, PROM1, PRSS23, PSMC3IP, PTGDS, PTGES, PTGIS, PTK7, PTPN22, PYGO1, QPCT, RAB31, RAB39B, RAB7B, RARB, RARG, RASA3, RASAL1, RASGRP1, RASSF2, RASSF3, RELL1, RFC4, RGCC, RGS1, RGS4, RHOH, RMI2, RNASE6, RNF24, ROBO1, ROR2, RRAD, RTKN2, S100A11, S100A4, S1PR2, SACK1B, SAMD11, SAMD3, SCPEP1, SCTR, SELENON, SEMA7A, SEPTIN8, SERPINE2, SEZ6L2, SFMBT2, SFRP5, SH3BGRL3, SHISA2, SHISAL1, SIT1, SLA2, SLAMF1, SLAMF7, SLAMF8, SLC16A7, SLC1A3, SLC34A2, SLC35F2, SLC38A1, SLC44A3, SLC45A4, SLC51B, SLC6A6, SLC7A1, SLC7A6, SLCO2A1, SLCO3A1, SMC1B, SMPDL3B, SOD3, SOX4, SP140, SPA17, SPHK1, SPIB, SPINT1, SRPX2, SSC5D, SSH2, STC1, STK17B, STMN2, SUSD2, SV2A, SVEP1, SWAP70, TAF4B, TAX1BP3, TC2N, TCEAL9, TCF19, TEAD2, TFEC, TGFB1I1, TGFB3, TGFBI, THBD, THBS2, THEMIS, THY1, TICRR, TIMP1, TIMP2, TIPE3, TK1, TMEM132A, TMEM156, TMEM200A, TMEM204, TMEM243, TNFAIP8, TNFRSF21, TNFSF12, TNFSF15, TNFSF8, TPM4, TPPP3, TRAF1, TRAT1, TROAP, TTC9, TTLL1, TTYH1, TUBB3, TUBB6, TYMS, UBD, UBE2C, UBE2Q2, UBE2T, UBE2U, UHRF1, UNC5B, UNC5C, VASH2, VCAN, VDR, VIM, VOPP1, VWF, WDHD1, WDR76, WIPF1, WNT10A, WNT4, XRCC2, YWHAB, YWHAZ, ZBP1, ZMAT3, ZNF101, ZNF382, ZNF703, ZWINT
